Source: Rummagene, which extracts columns of genes from supplementary tables. Genes are given as human symbols even where the study used another organism, and not in the table's order.

Genes (7): FUT1, GCNT1, MAN1C1, MAN2A1, MGAT1, MGAT2, MGAT3
Column: ar4330.pdf-7-Unnamed_0

Paper: PMC3978707
